Paper: PMC4772474
Source: Rummagene, which extracts columns of genes from supplementary tables. Genes are given as human symbols even where the study used another organism, and not in the table's order.

Column: srep22426.nxml--QTL
Caption: analyzed the regions of the human genome syntenic with the QTLs identified in mice (**Table 4**)  Synthenic regions and candidate modifier genes in the human genomeKrq1LMOD3Krq2Krq3PORCNAwtq1ECE1FUCA1HSPG2Awtq2VCAN
Genes (6): ECE1 FUCA1 HSPG2 LMOD3 PORCN VCAN
